Paper: PMC11764299
Source: Rummagene, which extracts columns of genes from supplementary tables. Genes are given as human symbols even where the study used another organism, and not in the table's order.

Column: cancers-17-00308.nxml-Table_3-Gene_Symbol
Genes (25): ADAM7, ADAMDEC1, CASKIN2, CHRM3, DENND10, EIF3A, ERLN, FMN2, GALK1, GREM2, GRK5, ITGB4, LLGL2, MYO15B, NANOS1, NFIB, PRDX3, RECQL5, SAP30BP, SFXN4, SKAP2, SMIM5, TBL1XR1, TMEM94, TSEN54
